Paper: PMC3520728
Gene lists read by software from the paper's tables and supplementary files (Rummagene). Names were converted to human gene symbols, whatever the organism studied; row order is not kept.

Column: 1471-2261-12-95.nxml--Gene
Caption: In total, a mutation was identified in 103 of the **2**  Pathogenic mutations in the KCNQ1, KCNE1, KCNH2, KCNE2, SCN5A and RYR2 -genes among Swedish index cases referred for genetic testing with respect to LQTSKCNQ11KCNH27SCN5AKCNE1KCNE2RYR2
Genes (6): KCNE1, KCNE2, KCNH2, KCNQ1, RYR2, SCN5A
